Paper: PMC12506328
Source: Rummagene, which extracts columns of genes from supplementary tables. Genes are given as human symbols even where the study used another organism, and not in the table's order.

Column: 13059_2025_3808_MOESM1_ESM.pdf-6-PDX1
Genes (5): DLX6 EHMT2 RB1 TRPS1 TWIST1

Column: 13059_2025_3808_MOESM1_ESM.pdf-9-SATB1
Genes (8): BCL11B HNF1A MAF RBPJ REST STAT4 TCF7 ZBTB16

Column: 13059_2025_3808_MOESM1_ESM.pdf-9-ZFP874B
Genes (6): DMRT1 HAND2 RBPJ SP5 TCF7 ZBTB16
